Paper: PMC4694048
Source: Rummagene, which extracts columns of genes from supplementary tables. Genes are given as human symbols even where the study used another organism, and not in the table's order.

Column: v1.xml-Table_1-Gene_symbol
Genes (35): ACTA2, ACTG2, ACTN1, AEBP1, ARHGAP42, BARX2, CALD1, CNN1, CSRP1, DES, DMD, EFNB2, ELN, FHL2, GLMN, HDAC8, HEY2, HRC, ITGA1, ITGA8, KCNMB1, LMOD1, LPP, MEOX2, MYH11, MYOCD, NOTCH3, PGM5, SPEG, SRF, TAGLN, TGFB1I1, TPM1, TPM2, VCL

Column: v1.xml-Table_2-Gene_symbol
Genes (38): ACVRL1, ANGPT1, ANGPT2, CD34, CDH5, CLDN5, DLL4, ECE1, EDN1, EGFL7, ENG, EPHB4, ESM1, FLI1, FLT1, KDR, KLF2, LMO2, MEF2C, MMRN1, NFATC1, NFATC4, NOS3, NOTCH4, NRP1, PDGFRB, PECAM1, PODXL, PROCR, ROBO4, S1PR1, S1PR3, TAL1, TEK, THBD, THBS1, TIE1, VWF

Column: v1.xml-Table_4-Target_mRNA
Genes (23): ADAM15, ADAM17, BACH1, CCND1, CUL2, EFNA3, ELAVL1, ETS1, FLT1, ITGB1, KDR, KLF2, KPNA4, MTOR, NOS3, PROX1, PTEN, QKI, RASA1, RETN, SIRT1, ZEB1, ZEB2
